Paper: PMC10776631 (part 2 of 4)
Gene lists read by software from the paper's tables and supplementary files (Rummagene). Names were converted to human gene symbols, whatever the organism studied; row order is not kept.

Column: 41467_2023_44186_MOESM2_ESM.xlsx-Sup_Data_2-gene
Caption: We used cellranger-arc 2.0 (**1**)  Supplementary Data 1-13
Genes (1230): FHIT GPATCH2 BTAF1 ATP6V1A TXNRD1 HSPA4L PLEKHA5 ARPC4 TMED5 PPP1CB DCAF6 MT-ND2 PDE8A TTC19 KLHL24 ATXN7L1 TACC1 KRAS HOXD3 HIPK2 LRMDA ANKS1B ATP6V0D2 SUPT20H G3BP1 BPTF TRPM7 CHKA PDE9A PKHD1L1 UBE2D1 EPN2 UTP20 MFF PKIA P2RY6 CTBP2 ASIC2 SLC23A1 CCBE1 OPTN FGF14 MAML2 SH3D19 ARHGAP6 PALS1 NCOA7 ENTPD5 SLC31A2 YAP1 LONRF1 DCBLD2 ETS1 HS6ST3 AADAT DNM3 TRPS1 SGK3 LAMP1 CEP83 CIAPIN1 AGFG2 GUF1 WAC MAP3K5 ADRA1B TBC1D1 UBAP2 DAO TOB2 IRF2 ATL2 LRIG3 ASPH RIMKLB FKBP15 LGMN FAM13B PLEKHF2 CYFIP2 CELF1 FSD1L UBAP2L CCSER1 YTHDF3 PLCL2 QDPR TNFAIP8 MICU3 TMEM131 SAMD4A TKFC DCTN4 DAP3 MT-CO1 UBR5 LARGE2 RUFY3 UBN2 ANP32A ALCAM OSBPL8 THADA SLC13A5 ZEB2 FYN MAT2A TCAIM PPP4R3A ADAMTSL1 LEMD3 PIK3R3 CLK1 INO80D CDK12 SPEN STRN3 TRAPPC8 ZC3H7A PPP1R10 PCM1 CACNA1C SLC28A1 MYO1E ETNPPL ERMP1 ARID1A OSBPL6 LDLRAD3 RBM25 UBR4 COL4A1 DHTKD1 CHUK LNX2 IVNS1ABP ANKS1A PPIP5K2 QTGAL HP1BP3 HADHB UGGT1 ATXN2L ERI2 RHOBTB1 BLTP3B KIRREL2 ENAH SPRED2 PUM2 TNRC6B NOX4 PLEKHA6 SLC7A7 TNS2 MTHFD1 KCNMA1 TNFRSF21 RNF10 TULP3 ABHD18 PDE4D AJUBA FRYL UBQLN4 ZEB1 THNSL2 P4HA1 GSTZ1 ANKRD12 SFMBT2 PPARGC1A EFR3A ADGRL3 PLS3 KMT2A CNKSR3 ZC3H10 CARD10 IMMP2L QTMAN CPQ EML5 VEPH1 AGAP1 MCL1 ATP13A3 PIGN C9 LPGAT1 CACNB2 GPBP1L1 BNC2 U2SURP FKBP5 USH1C TSC22D1 GOLGB1 UACA BRAF CEP192 SLC25A27 PPP4R1 CISD1 SLC10A7 PEAK1 SLC35D1 ZBTB38 C2CD5 ADGRL2 NEDD4L SFXN2 MAPK6 EEF2K IBTK IDH1 CCND1 REPS2 TFDP2 EIF4A2 SLC22A12 HOGA1 TMCO4 PPHLN1 SQSTM1 FIGN TTYH3 TRIM2 ZNF277 CDC42 CCDC138 MBNL1 ZFP1 TCF4 AFTPH FAM151A MGA SRSF2 ADSS1 SIPA1L1 RCOR3 TOGARAM1 EPS8 RNF19A SLC25A48 FLVCR2 CRLS1 ITPR2 C2CD2L RAB3GAP1 SMARCA4 AKT3 ANKH CA8 HIVEP2 PTPN12 CREBRF TLDC2 FUT8 MAST4 SLCO1A2 PPP6R2 DNAJC15 SETD2 TRDMT1 PDXDC1 SH3GLB1 ZNF827 CYTIP SNX6 RBP4 PAX2 FLI1 RPS29 SCLT1 ZZZ3 LSAMP SH3GL1 DST COMMD3 ARHGAP5 RAPGEF5 NIT2 GAREM1 CDC42BPA CACNA2D1 SWAP70 HIKESHI MPDZ PCMTD2 EED XKR6 PELI2 NFIC HACD1 SLCO4C1 GPR160 PNISR TMEM72 NAV3 PLAA SIK3 OXSR1 MSI2 ANGEL2 GLYCTK STXBP4 ABI2 AGFG1 CDK13 PSMD14 SNX13 FCHSD2 ALPL LRPPRC KLHL8 NUFIP2 WAPL SFMBT1 KAT2B CSNK1G3 GNAI1 GPBP1 KRIT1 TRAM2 SUGCT GCN1 MARK3 MAPK10 PHLDB2 LPAR1 AVIL CPEB2 GLDC UBE2Q2 RPRD1A PPFIBP1 WDFY3 IKZF2 FARS2 FAM168A UBQLN1 KIF1B SIM1 RIPK1 CACNA1D MT-ATP8 ATP6V0A4 NDEL1 KIF16B SMTN RNF207 HTRA1 LCOR ENOX1 BTBD7 PWWP2A EEF1A1 TTC21B NRXN1 RINT1 CFAP91 RRAS2 ATP11B USF2 KCNK5 BRD2 LHFPL2 DIP2C SPRED1 SLC16A7 AP2B1 R3HDM2 ZFP36L1 EPS15L1 METAP1D GRHPR CD47 ABLIM1 USP34 WASHC4 AZIN1 UBE2G1 COMMD1 LPP PLEKHA7 ESRRA NPNT CHD9 PDZD8 BCAS3 MAPK1IP1L FTH1 SLC5A2 TSC22D2 PIGK AASS SLC26A1 ESRRG KCNJ3 TMBIM6 DNAJA1 EPS8L2 LRRC49 RBM6 FXYD2 RASA1 TPK1 ATAD1 KDM1B IFT80 GPCPD1 SLC5A8 MAPK8IP3 RMND1 KAZN KCTD6 SLC25A3 MCTP1 MAF ACSS3 SORBS1 STXBP6 TPMT MTUS1 PPM1K BSDC1 RSBN1 RBM26 SLC24A3 FMO2 SLC25A42 RNF43 NR6A1 HNRNPA3 CEP162 UBE2V2 TMPO RBFOX1 ACLY VPS35L RNF144B LARP4B SCAF8 NUP214 HNRNPD TXNDC9 RBPJ IGSF11 ATOSA WDR72 MAL2 POLR3B KAT14 RPS6KA3 RIOK1 MRPL1 TMOD3 CALM1 CSNK1A1 CEP85L MT-ND1 PPP4R2 SYTL2 GRK3 SPG7 AKR1A1 GNS DHX9 SETD5 CUX1 NAV2 ST7L PPFIBP2 DLST ELP1 TAF1D ASS1 SNAP91 FXR1 FAM117B IRAK3 RNF214 PALM2AKAP2 PLEKHA1 HDAC9 RRN3 DGKZ GNG2 DUSP16 KCNIP1 ATP2C1 RBM15 TBC1D4 NGEF EXOC6 ZC3H18 PTGER3 TOM1L1 ATP6V1G3 DPYSL3 RGS6 ACTR2 DYNC1LI1 PYROXD2 CCDC66 NME7 PARP4 LRRC19 PGK1 SOCS5 SFXN1 BLTP1 CEP70 UNC5CL TAOK3 IQSEC1 HNRNPH1 SLC11A2 EPRS1 PPEF2 CDC14A FUS KHDRBS3 SLC25A46 RAB20 EFNA5 MTDH GUCY1A1 COL4A4 PDS5A TXNL4A PTGR2 FBXO31 SPATS2L WDR37 DARS1 UTRN NRF1 TBCK IDO2 MTMR3 KIAA1614 PARD3B MRPS28 GNB1 FXR2 PHC3 PTP4A2 CRIM1 CPEB4 PPP1R9A GABRB1 NFIA SLC43A2 NUDT5 ARHGEF3 LNPEP PTEN HACE1 HEG1 P3H2 IMMT SLC30A9 UBE2QL1 PRTFDC1 SLC39A14 ABCC2 ZNF207 RALGPS1 IARS1 HINFP PACSIN2 SLC19A3 CCNT2 TUBGCP5 STAG2 NPTN MME PATJ PDGFC ADAMTS16 DMTF1 TANK ZNF395 PCDH9 MLXIPL EZH1 GPRIN3 RASA2 SHROOM4 SEMA3E WIPF3 ADD3 KLHL3 PELI1 OSBPL10 BCL2 RALGAPA1 OSBPL3 CSNK1G1 GRK5 ITCH PTGES3 TBC1D32 ANO6 DPM1 MIA3 TDRD3 AQP7 DACH2 PDCD6IP RABEP1 PIK3C2A GOLGA4 NCOA3 RBM47 DOCK5 HNRNPA1 NRXN3 PON3 MIER1 SRSF5 CTDSP2 UBE2W CDH16 TAF2 HNRNPH3 PPP1R2 MGAT4A NCOR1 SLC7A5 CPEB1 ACTN4 MIPEP CDC14B LRRK2 ZFX STK10 CES1 CDKL5 COPA PRELID2 HSP90AA1 NEK1 SLC25A15 CDKAL1 TPM1 FBXO42 TLL1 PTPRF MBD2 RUNX1T1 NFAT5 HUWE1 PPARA WTAP INPP4B NTN1 HSPH1 CAB39L SLC23A3 HNRNPC JADE1 SLC36A1 LPL VPS53 PER2 SF3B2 NF1 FAT1 SLC16A12 ETV1 SMARCAD1 AGPS TRPC4AP SLC41A2 SLC27A5 GFM2 IMPA2 GPAT3 MT-ND3 MT-ND4 ABCA9 DACH1 CCDC25 ARRB1 SLC34A1 ACSM2B MRPS27 ABCA5 SON PTPN4 DCAF11 PHF20L1 PCGF5 DENND4A SKAP2 JMJD1C MAP3K7 CACHD1 ARHGAP42 SLC13A3 SLC9A3 NEDD4 ODR4 BICD1 CLCN5 SLC22A8 MT-CYB TLN1 VAV3 RDX SLC25A30 HMOX2 NPR1 SLX4IP ACADL BCLAF1 DDX3X GLIS3 DMXL2 CARS2 ZBTB11 B3GNT2 HSD17B4 B4GALNT3 NSD3 SLC2A4RG DLG5 AXIN1 MB21D2 COPS2 NAPEPLD HIVEP1 SCLY GRTP1 EWSR1 MXRA8 ITGB5 RAD51B DAB2 CTDSPL2 CANX ARFGEF2 TINAG MORC4 RHOA ZNF280D MLLT6 SEMA6A RNF103 PPDPF ADGRF5 CTSB CCNI ATP11A EIF4G2 BLNK NAA15 MYLK CLASRP AKAP9 CDKL1 DZANK1 PPP1R1A GATA3 FMN1 FBXW2 ACVR2A ANKRD11 SLC13A1 TMTC2 DYM PTPRM FIP1L1 VCL TTLL5 SLC6A6 MTCL1 SLC38A6 SPATA6 R3HCC1L DOCK9 SLC6A19 NUAK2 PTER PDLIM5 SGTB SLC38A2 FLNB TJP1 ASH1L HNRNPA2B1 SNX8 GRB7 TRIO CPEB3 CALM2 KIF5B YWHAZ AFAP1L2 PKP2 HERC4 NLN MAPKAPK5 CRACD OCIAD1 NAP1L4 PKIB FNIP2 DOCK7 SLC25A4 ABCC4 FHIP2B AMD1 CYSTM1 GNB5 PEF1 FTL MOB3B PITPNC1 ABCA1 PRELID3A ATG7 FAM13A NECTIN3 IPCEF1 PTBP3 STOX2 HMGCS2 CTNNB1 GCDH PER3 ERC2 PLS1 SHOC2 SEL1L ARID1B ATP5F1C HNRNPM PXYLP1 KHK CCDC6 SDC2 CNDP2 MAPKAP1 GIT2 CPSF6 PAX8 TM9SF2 DIDO1 HECTD1 GCLC GRAMD2B ZNF462 TYRO3 CDO1 PAQR5 ZMYM6 NUMB ID2 MAP4K3 AQR KALRN PRKN NDUFAF2 MIOX ZFP91 PTPN14 EFEMP1 CLTC MFAP3L AP1G1 NTNG1 TOP1 P4HA2 YTHDC2 EP300 CHD2 SLC9B2 CAMKMT RFX2 TENT2 CFLAR ARHGEF7 ESD GRM7 SPAG9 UBN1 TIPARP ITGB8 BRWD1 NR1D2 ME1 RNF152 HACL1 ANKRD13C ACACB ATE1 RBPMS KTN1 ANKRD13A RASGEF1B SDSL SBF1 CPA2 NPHS2 WIPF1 PDPK1 MPP7 SUFU PRKCE PALLD RAB23 HIP1 MSRA VEGFA MRTFA NR1D1 PPP6R3 ITGA3 TNNT3 RBMX MPPED2 FAM222B LRBA TASOR2 SEC24B NDUFS1 RABGGTB KCNJ16 NLGN1 LMO7 NFE2L2 MON2 HEATR4 HDAC7 NEDD9 GALNT11 MRGPRF CAB39 SLC37A4 PANK1 IPO5 BRD1 PHACTR4 CREBZF NSMCE2 PTPRG GOLIM4 XPO1 ELF1 ATP6V0A1 YAF2 CEP95 JAK2 WDR35 ATXN2 METTL15 RORA FLYWCH1 RSRP1 USP9X NHEJ1 RNF24 LRRC8D TMEM116 SYNE1 TTC7B DIO1 ELOVL5 PDE1C UBE2D3 RAB30 SLC38A1 CPSF7 KIAA1671 PALM CMBL RELCH ATP8A1 CMSS1 ZMAT4 HYCC2 THRB PLA1A PPP3CC DCLK3 PXK TATDN1 ATF6 CLOCK GAL3ST1 POC1B CDK6 ACAP2 CTNNAL1 PTPN1 NDRG1 CGNL1 SRGAP2 KANSL1 CGN TNKS2 PRCP TMTC1 STK38 ATP5MC1 CNOT1 ERRFI1 ZFAND5 DDIT4L CARNS1 TAF15 RAP1B SRRM2 TRA2B ESCO1 IRAK2 HECTD4 PTPN3 PRKACB ST13 KANK1 MAP3K20 PDK1 TMEM38B TNPO3 FNBP1L PDE3B DOP1A ATP2B1 ARHGEF11 PAFAH1B1 OGT TGFBR3 TNS3 PCLO DISP1 DENND4C NPHS1 PPIL6 TASOR SDHB KIFC3 OAT TMEM163 NINL CAP1 GAB1 PLEKHH2 MRPS31 FOXP1 TTC39B SLC2A2 FGGY MT-CO2 RALGAPB SCN7A CLK4 DUSP11 AUTS2 AK4 ITGAV GHR ROGDI LARP1 IL1RAPL1 ATP10B ZBTB20 SARNP PPARGC1B PRDM4 UVRAG RANBP3L FUBP1 SEC31A ITPRID2 COMMD7 SFXN5 FBH1 PIP4K2A JCAD ZNF385B CERT1 PLEC MSRB3 NFIB PABPC1 GLUD1 ADAMTS19 SH3BP5 CRTC3 RC3H2 ADCY6 THRAP3 STON2 KPNA4 HPGD PRKAG2 CPT1A SLC4A4 NEXMIF PDE3A NFX1 DCUN1D1 SEMA3G ZDHHC13 TFG GLYR1 AKIRIN1 SCYL2 RREB1 SETDB2 MT-CO3 PFKFB3 ST3GAL6 ARHGEF28 ZNF704 ALG13 DYNC1I2 CLDN10 EGF PLEKHG1 ANKRD17 ADNP RANBP17 TEAD1 TEX2 SLC35B3 PC CDK14 GRIP1 SLC8A1 MAPT PKP4 ROCK2 NOVA1 SIK2 COBLL1 SNX14 SLC22A7 CHDH KLF7 KATNA1 METTL23 EIF5 PTPRD SMG7 DDX5 ATP6V0C ADGRG1 ATF7 PIEZO2 CD38 ERLIN1 RAPGEF3 HNRNPK CD2AP MTMR2 PSAP KANSL1L LRRFIP2 NR3C1 NR2F2 KIF12 TAB2 PDE7B STAU2 DMXL1 ABLIM3 RIN2 STAT3 EPB41 KMT2E GAPVD1 EZR VEGFB PLA2R1 SIRT1 GLIS1 GLS RARRES2 FAM81A SLC35F3 MPV17L WDR26 PTPRS MATR3 PDE10A DPEP1 METAP2 RGL1 ARHGAP29 NSD1 GLUL PLCE1 SFPQ KCNMB2 IGFBP5 ATF7IP CUL1 PLPP1 MNAT1 CLASP2 SPTAN1 PPP1R16B ADAM17 ACER2 CAST SYNE2 SUZ12 RPL28 SEMA4B LRRC8B ALS2 N4BP1 FERMT2 LTBP1 TPD52 MCMDC2 TPD52L1 DCUN1D3 ARHGEF10L ABCE1 STRADB ANKRD33B HSPD1 NAALAD2

Column: 41467_2023_44186_MOESM2_ESM.xlsx-Sup_Data_2-gene_convert
Caption: We used cellranger-arc 2.0 (**1**)  Supplementary Data 1-13
Genes (1679): SLC26A4 FAM117B VPS8 SEL1L HTRA1 CSNK1G1 ZNF462 EFR3A MTHFD1 GLS GFM2 USP24 NPEPPS TTC36 TTLL5 GLIS1 SLC23A3 CACNB2 SWAP70 TRAK1 NDUFV2 TRPS1 HACD1 GPRIN3 ATXN2 REPS2 PC SOS2 ARHGEF10L QTMAN GAL3ST1 ROR1 FERMT2 GLDC PHLDB2 CDK14 TFDP2 STON2 AFAP1L2 ARHGEF38 SUFU AKIRIN1 MTF2 TBC1D1 CCNI MAML2 MOB3B NPNT ARHGEF3 PTPRF TXNL4A ATP5PO CEP95 KAZN APOD CFAP70 RIOK1 CLCN3 RBM25 FKBP15 TRAPPC8 UBE2QL1 KRAS MINDY3 IDO2 STAT3 PPM1L HNRNPA2B1 IGSF11 PLA1A MTMR2 RBPMS TMEM67 NRDC COBLL1 MARK3 ZSWIM5 ATXN7L1 ARHGAP10 MSRB3 SLC23A1 LHFPL6 LARGE2 CDKAL1 FTH1 ATP2A2 NTN1 GPCPD1 PTEN NCKAP5 ACACB CACNA1D ALG13 FNIP1 PTPRD ATP6V0A1 USP32 FMNL3 FLNB ITM2C MXRA8 TM9SF2 PER3 SLC25A27 KLHL3 TFEC ARHGAP42 MAGI3 ZEB2 GCDH SHOC2 CAMK2N1 SUGT1 BRAF UTRN SLC38A2 PTPRS TOX SLC39A14 IRAK2 AJUBA PRKCE PAX8 VEGFB RANBP3L LPAR1 TAF2 ACTN4 KDM5B SMAD3 CD2AP PCDH7 DIDO1 DAO PFKFB3 OSBPL3 CLSTN2 PKIB PTP4A2 CES1 DCTN4 RHOA UBR5 CHIC1 EP300 MCCC1 TFG AZIN1 CDKL5 NMT1 MYL6 PTBP1 GNB5 KIAA0586 STK10 YTHDF3 NOX4 ITM2B TJP1 SLC8A1 DPP4 JAK2 ADCY6 PPTC7 PLA2R1 ADRA1B GNAQ ANKS1A DMXL2 HSPD1 RBM39 KCNMB2 ANKRD12 TMEM116 SFXN2 ITCH RBM6 GAREM1 HIKESHI DOP1A NARS2 MPPED2 SLC34A1 TANK TRPC1 EED CPVL GPR160 POC1B CYTIP EZR CHD2 LATS1 MAP3K5 NLN AASS PTGR2 SLC38A1 CELF1 DACH1 SLC13A1 RBMX EEF1A1 PDE10A PM20D1 SPG7 DSTN ELOVL5 HEATR4 CTNNB1 NFX1 CHD9 SRSF3 SCAF8 EIF4A2 TNPO3 SUPT20H WIPF1 DNAJC13 MAPK8IP3 THADA PAPLN TATDN1 NDUFS1 LPP SPEN CSNK1G3 STK38 EIF2S2 MGA NAPEPLD TOB2 SLCO1A2 HSPA8 CTNNAL1 ABCA9 INTS6 HNRNPH1 PCOLCE2 TRPM7 PDZD2 FAM81A PUM2 SLC22A8 ENO1 RNF11 TAF1D EWSR1 KCNK5 HIP1 PTBP3 TNS3 FGGY CERKL BCLAF1 PHF21A TPM1 TMEM106B KALRN EPS15 PIEZO2 PIK3C2A PNPLA7 RGL1 FRY PIK3R3 USP9X SGK1 EIF3M S100G EVC CREBRF UBE2W GAPVD1 KCNIP1 ST7L RBFOX1 ACOT12 RCOR3 HECTD4 IMMT IER3 ANP32A NUMB USH1C IGFBP5 CDK6 GRK5 ZNF395 NAA15 ADAMTS16 SF3B1 ACAP2 SDSL CHST11 UBE2K RAB20 NLK TMTC1 FAM222B PLXNA2 CAP1 CPQ MTX2 EIF4G2 SEC63 ABCA5 AGFG2 UBAP2 MLXIPL SLC2A4RG PDE7B SESTD1 ESD DNHD1 PDGFC KL AKR7A2 ZNF385B TMCO4 CERS6 SLC22A6 UBE2G1 ANKRD13C VASH2 CCNL1 ARRB1 RDX MATR3 GFM1 MT-ND3 IQSEC1 SMG7 ENAH HECTD1 PPM1K LARP4B GRM7 STXBP6 FBXW2 DAP3 RALGAPA1 ALDH9A1 SLC41A2 LRIG3 FCHSD2 SPTAN1 DHDH SVEP1 UBQLN4 FMO2 ZFP91 CETN3 KMT2E SDC4 CSRP2 SLC22A12 BNC2 RPS28 DOCK7 CEP192 GAB1 CDC73 EFNA5 FLT1 FAM133B GOLIM4 RAPGEF3 PRDM4 SHROOM4 CALM1 FHIT EZH1 RABGGTB CTBP2 PSAP FXYD2 SLC7A7 SLC5A11 PTPRQ PRPF3 ATP6V0D2 NSD1 RPS29 PAQR5 MCTP1 ZNF827 ADAMTSL1 EEIG1 WDR26 WAC SH3BGRL2 SCLY STRADB ATE1 SH3GL1 MT-CO3 PTPN12 SLC2A2 ETV6 CHN2 SLC35D1 PDE3B ACTR2 YWHAZ MYLK PANK1 PDE1C SPAG9 SLC27A2 SETDB2 ERLIN1 USF2 PIGK NPHS1 KHK CGNL1 PTPN1 FBH1 ZFAND5 RNF207 RBM5 CAB39 XXYLT1 NFIB NSMCE2 DMXL1 GNB1 SLX4IP MT-ND2 BLTP3B RNF150 ELF1 MYO7A PCLO SNX24 NUFIP2 UTP20 ADD3 HPSE2 DCUN1D1 AGFG1 RHOBTB1 PTH1R NTNG1 NPHS2 GATA3 CISD1 SMTN UBN1 MDH1 MT-ND1 ARL5A HBP1 PATJ CACNA2D3 FMN1 TTYH3 DNASE1 FLI1 TXNDC11 HNRNPK UNC5CL ASH1L ZMAT4 RPL37A RARRES2 KCNMA1 MAP3K7 CALM2 WDFY3 SLC7A5 P3H2 NECTIN3 SLC34A3 RASGEF1B SETD5 NPTN NAV3 MCC BSDC1 SEC24A PLCL2 GPR137B PELI1 VCL ANKRD11 TXNDC9 TBC1D4 EPS8 SMARCA4 MRPS27 IDH1 BACE2 ARID1B PHF12 SLC13A5 SEPTIN11 TINAG SLC16A12 TAF15 AGPAT5 PRCP CDK12 KANSL1L RSRP1 CLCN5 PPP1R2 ARHGAP6 CHD4 SIK2 TANC1 ANKS1B CIAPIN1 VPS35L ADGRF5 LHFPL2 LONRF1 SPRED2 WDR37 PPARGC1B GNG2 UBE2D1 PDIA6 ADGRL2 SNX8 PXYLP1 RREB1 ACVR2A PER2 AHCYL1 CD63 ANKRD13A PTPRM MAT2A PDK1 GLYCTK PALS1 HSPA4 TRDMT1 CAPRIN1 SH3GLB1 DAB2 MTDH SPRED1 ASIC2 KTN1 RABEP1 PAMR1 AGPS SLC28A1 CLASP2 NLGN1 SOX5 FUBP1 PPP6R3 DCUN1D5 EPN2 MORC4 NFIA NDUFV3 PPP6R2 MAPK1IP1L ZEB1 HNRNPH3 TNFAIP8 COL4A4 CCNYL1 MOSMO KAT14 HUWE1 TXNRD1 TOGARAM1 TTC39B PLS1 HNRNPM PLD5 FXR2 PPDPF R3HDM2 DYM ODR4 LPL FSD1L ARHGAP31 TBC1D32 TRIO TTC7B CYFIP2 PYROXD2 GNAI1 LMO7 PRODH2 PIP4K2A INPP4B HMGCS2 SRGAP2 TKFC AEBP2 ANKRD33B ETNK1 NAP1L4 SPATS2L KCNJ3 PRELID2 CCDC25 NSD3 EPS8L2 TGFBR3 IRF9 MRPS28 CALR FAM171A1 KPNB1 MRTFA AFTPH PXK TRIM2 BICRA ANKH THBS1 ATG7 SREBF2 GART SLC24A3 NDRG1 MAL2 XPR1 MAPK1 DNAJA1 SLC22A7 TCF4 MYH9 NR1D2 PCNX3 MCL1 YAP1 MIA3 CUL5 NFAT5 ESRRA GOLGB1 ARF4 AQP7 UBQLN1 FRMD3 MAP3K13 CYSTM1 FARSB HPGD CACNA1C ACER2 RANBP9 ACTG1 HS6ST3 N4BP1 NCKAP1 CANX SLC16A7 FRYL ALDH6A1 TMEM163 METAP2 PPP3CC PRELID3A SBF1 ULK1 NEXMIF G6PC1 PPP3CA CHP1 PLXDC2 SLC5A12 SLC11A2 ESCO1 YTHDC2 SLC10A7 OSBPL6 PAFAH1B1 BDH2 DDAH1 CTH SLC9B2 CLASRP CTNND2 ATF6 WWC2 PEAK1 ANO6 ARHGAP29 PIK3R1 AGAP1 GIT2 C7 RIN2 P4HA1 DPYSL3 R3HDM4 ATP6V0C PALM CAT SFXN5 CDHR5 IKZF2 CAST ASPH LARP1 NF1 PAH PPHLN1 NFE2L2 LRRC49 SORBS1 PRKD1 AXIN1 SLC5A2 PPARGC1A RPL39 MICOS10 LCOR TACC1 RHOT1 TNS2 PPP1CB LPGAT1 MPV17L SLC30A9 UXS1 ESRRG TBC1D12 ATP11A ZFAT IGFBP3 DACH2 MNAT1 KCNJ16 ABCC2 TIMP3 TRABD2B CEP70 IBTK LDLRAD3 PDPK1 ATF7IP COPA ARID1A MBD2 GSTZ1 FAM91A1 SFMBT2 SLC19A3 NINL LDB2 RAB3GAP1 ITGAV UBL3 PABPC1 HIVEP1 ROGDI VAV3 RBM15 MIF MRGPRF PSMD14 NPR1 GOLPH3 ZBTB38 LTBP1 DYNC1I2 EFEMP1 FBXO3 ADAMTS17 SMARCAD1 SCYL2 CACHD1 AP2B1 DENND4C RAB30 CNOT1 CRACD ZC3H15 ZMYM6 CCNT2 SMCHD1 NHEJ1 IFT80 RNF214 ACSS3 OSBPL10 FAM151A ARG2 LHX1 TEAD1 BPTF RELCH CHSY3 MT-CYB CHUK CGN NDEL1 TSPAN9 SEMA4B PLEKHA1 PLEKHA5 NDUFAF2 TENT2 B3GNT2 UACA CLTB IMPA2 SUZ12 IMMP2L DPYD DPF3 PNISR SON CA8 NEDD4L P2RY6 TMOD3 PTER KIAA1614 TENM4 SEC31A ZNF704 HSPB1 WDR72 HP1BP3 LRRC8B JMJD1C PSMD11 CLIC4 FBXL7 PDE9A PPIL6 HADH TRAM2 HOOK3 UBN2 TMTC2 SLC31A2 CSMD2 CTSZ ZC3H10 ENG CCDC34 CPEB3 ALDOB UGGT1 METTL23 FOXO1 SLC2A1 ANOS1 DLG5 CCSER1 MIPEP SLC25A42 KANSL1 SCLT1 FAM168A UBE2Q2 PCGF5 ETV1 LRRK2 STT3B HNRNPA1 MTUS2 GRB7 PARP4 LSAMP HEG1 PCK1 DDB1 ARPC1A DCDC2 ZNF277 PPEF2 NRF1 PARD6B TIA1 TOB1 CRTC3 INO80D PKP2 MT-CO1 DOCK9 LPIN2 LEMD3 MAPKAPK5 TLDC2 GBE1 COMMD3 ITGA3 ACO1 ATP2B1 CCND1 LAMA1 TNKS GATM CEP83 ATF7 RIOK3 GRK3 ABLIM3 ATP5F1A HSPA5 MIOX FBXO42 ADGRL3 PTPN14 TBC1D9 TLL1 U2SURP CACNA2D1 MICU3 FGF12 PTPN4 NR3C1 RPS6KA3 FNBP1L NUAK2 FYN ELP1 TLN1 ACSM2B TRIM8 TULP3 FIP1L1 CEP85L ANKRD10 ELP4 PDS5A DPM1 PPP1R10 KMT2A SIPA1L1 ST13 CERT1 SGTB DDT ALPL CCDC175 SYNE2 HMOX2 SLC35F3 SLC6A8 HNRNPA3 HACL1 DENND5B ATP5MC1 RAB5A SLC22A2 SKIL DCBLD2 PCM1 TRPC4AP HSP90B1 GDI2 DPEP1 PDE4D KHDRBS3 CRK ANKRD17 AKT3 TM9SF3 SLC27A5 CNDP2 TUBGCP5 ADK PRKN ZBTB11 KLHL24 FNIP2 IARS1 RIPK1 AQR VEGFA KLHL8 LRPPRC C2CD2L DENND4A BRWD1 RBM47 PLCL1 ME1 HS2ST1 MAF CTSB CAMK1D FGF9 OSBPL8 CCBE1 CDC42 XPOT EEF2K MAPKAP1 PDK4 APPBP2 MFF SNX6 RNF10 KPNA4 SFXN1 ITPRID2 GPC5 NCBP1 ACTB STRN3 ATL2 YAF2 LRRC19 ATP1B1 FOXP1 TMEM131 ETFDH SORD GCLC ALS2 PDLIM5 CTDSPL2 OAT SRSF5 PPP4R3B FUS NDUFS7 CDC14A HIVEP2 SLC6A19 EML5 KLHDC2 PLEC ATP8B1 TNNT3 GPT2 LRP2 PPP4R2 SLC6A6 QTGAL GPBP1 DHX9 HADHB MAP2K6 CNNM2 YWHAE GALNT11 OXSR1 PHC3 GLUL HOGA1 PIGN THRAP3 ABCE1 NRXN3 TTC19 BCAS3 SEMA6A ABLIM1 DLGAP4 KCTD6 PRKAG2 CLDN10 SLC4A7 FRAS1 MAPK6 UGCG FMNL2 RSBN1 ADAMTS19 NDUFA2 SF3B2 LRRC8D HDAC7 SPATA6 SFPQ ID2 IRAK3 MFAP3L NEK1 DHX36 TMEM252 RBPJ NME7 BLTP1 SLC25A48 SNAP91 GRTP1 AK4 MIER1 ILRUN METAP1D TMEM38B EXOC5 BCL2 ALCAM RORA ARRDC3 ROCK2 CLOCK LRMDA CAB39L DNM2 RALGAPB MKLN1 PLEKHA7 TAB2 SH3D19 NEK9 PRTFDC1 IRF2 RNF152 SRP72 DUSP16 ZBTB20 RUNX1T1 G3BP1 SLC25A13 MPDZ VEPH1 GHR IGFBP2 NUP214 VDR SLC36A1 ENOX1 HIPK2 TMEM72 RBM26 ADSS1 ZC3H7A LRCH3 CEP162 SLC37A4 MTCL1 SGK3 ARHGEF7 MECOM PRDX1 UNC5C MAPT DNAH11 PPFIBP1 COLGALT2 MYO1E VIM UBE2D3 PCMTD2 FHIP2B CPSF7 SLC9A3 ALMS1 PEF1 FIGN HNRNPC NGEF GPC4 GLG1 PTGER3 ABCC4 DHTKD1 PDXDC1 TPK1 NET1 CDH16 JADE1 COMMD1 ADAM17 ERC2 PALLD CPA2 MRPL1 SLC13A3 CDO1 CADPS ITGB5 GPC3 GK5 PALM2AKAP2 KLF7 THRB MLLT6 FXR1 ACLY PLEKHH2 RAP1B SIK3 RINT1 R3HCC1L COPS2 UBAP2L SLC4A4 PLCE1 EIF2B3 CTNNA3 PDCD6IP WSB1 AIMP1 SIM1 UCHL1 RALGPS1 KIF1B GPX3 PKHD1 ZDHHC13 TYRO3 B4GALNT3 AP1G1 RRN3 SYTL2 ATP2C1 HOXD3 KAT2B RBP4 CCDC66 SARNP HNRNPD CTDSPL SLCO4C1 ARPC4 RNF43 MCMDC2 SLC25A15 CRIM1 ACADL VAPA GUF1 NDFIP1 ATP1A1 ABHD3 EXOC6 TCAIM ATOSA TMBIM6 C2CD5 RAPGEF5 NR6A1 ATP6V1A PSMD1 BLNK SETD2 KDM1B GPX1 MYO5B FUT8 GLYR1 PCDH9 CD38 TIPARP DCAF11 NOVA1 ATP5F1D FAT4 HSPA4L EIF3H SLC38A6 TSPAN5 ATP5F1B LGR4 SLC43A2 TOM1L1 PON3 CPEB1 CCDC138 GTF2I FTL NEDD9 PPP1R1A PGK1 TASOR MED13 PDE8A TPD52 SCN7A SUGCT ABI2 SKAP2 ARL3 KATNA1 AADAT MTUS1 GOLM2 BTBD7 CPEB4 EPS15L1 HSD17B4 GPATCH2 SH3BP5 NCOA7 TNRC18 COL4A1 STOX2 SLC1A5 PACSIN2 ALDH8A1 SLC26A1 TMPO RGS6 DMTF1 PPP1R16B ANO3 KANK1 SLC5A8 RSU1 ERRFI1 CARS2 CFLAR DIP2C MAP4K3 SLC25A30 WDR35 SAMD4A PHF14 NCOR1 SLC35B3 WTAP AKAP9 KIF5B TMEM244 PDE3A SPNS2 SDHB MPP7 RFX2 ATXN2L TAF4 SIRT1 ARHGAP5 ERMP1 SFMBT1 OGT SDC2 INPP5F USP34 CHDH ADNP PPP1CC OPTN CDKL1 UBR4 SLC25A4 LNX2 TRA2B PTGES3 ZCCHC2 ZFX IL1RAPL1 TSC22D1 DHX15 RTN4 BTAF1 MTCH2 GRAMD2B HNRNPLL DZANK1 LRRFIP2 DEFB1 GPM6A SRRM2 ARHGEF11 CUL1 ETS1 NR2F2 ST6GALNAC3 YBX1 CPT1A HYCC2 IGFBP7 GABRB1 USP48 DLST LRBA PTPN3 WDR82 CMBL XPO1 OAF TSPAN33 ARFGEF2 SYN3 EIF5 PLAA BICC1 P4HA2 TMED5 PLS3 CARNS1 CHKA MON2 WIPF3 SLAIN2 RRAS2 MGAT4A CDC42BPA SLC25A46 RIMKLB TNFRSF21 DNAJC15 MYCBP2 NEDD4 TSC22D2 RAD51B DISP1 STK36 MSI2 SPTBN1 TTC21B NFIC HDAC9 PHKG2 PHACTR4 STC1 WAPL PPIP5K2 IL6R PCMT1 TAOK3 PITPNC1 RPL28 INTS8 DYNC1LI1 ENTPD5 BICD1 TNKS2 FBXO31 FAM13A DDIT4L SEMA3E BMP6 FBP1 VPS53 PELI2 SNX14 DGKZ SSBP2 UVRAG SUCLG1 DNAJC3 AMD1 PLPP1 PLEKHA6 SLC13A2 PAX2 HACE1 TNRC6B IPO5 LNPEP IVNS1ABP DCLK3 CPEB2 ATP6V0E1 RPRD1A ZC3H18 CFAP91 GSPT1 RNF24 MIB1 MT-CO2 PHYHIPL ATP6V0A4 TEX2 ERI2 RASA1 CSNK1A1 CPSF6 PRKACB GLIS3 PLCB1 ATP5F1C EPHA6 ZFP1 FLVCR2 TMSB4X RAB10 CLK1 C9 HSP90AA1 STXBP4 CREBZF ANGEL2 GABBR2 PARD3B THNSL2 SLC25A25 LGMN NCOA3 RUFY3 DEPTOR AKR1A1 RMND1 EEIG2 PWWP2A TYR KRIT1 BRD2 GRB2 NR1D1 GPAT3 GRIP1 CTDSP2 PAPSS1 SLC25A3 ADGRG1 PPP1R9A ACVR1B SEMA3G HINFP SRSF2 ATP8A1 TOMM70 FLYWCH1 SYNE1 LIX1 STAU2 IPCEF1 GOLGA4 ATP6V1G3 SQSTM1 CUBN ABR ITGB8 CAMKMT KIF21A GMDS SEC24B PHF20L1 CD47 GCLM PDGFD MTMR3 EPRS1 MBNL1 CDK13 RANBP17 METTL15 LAMP1 ANAPC7 PPP4R1 GUCY1A1 TASOR2 GNA14 MT-ATP8 MME PID1 TPD52L1 KIAA1671 FKBP5 RNF19A RC3H2 HEPHL1 UBE2V2 HERC4 QDPR SLC16A9 RPS6KB2 IGF2BP2 SYNPR ATM BCAR3 BRD1 CCDC6 NUDT5 KIRREL2 NIT2 RAPGEF2 CARD10 POLR3B FARS2 AVIL DNAH10 RNF103 HSPH1 PPARA FAT1 ZSWIM6 PTPRG KIFC3 NRXN1 DCAF6 ZZZ3 TBCK KLF9 NBEAL1 NAALAD2 MEGF9 PKP4 GLUD1 DIO1 PPP4R3A SRSF6 RAB23 DDX5 OCIAD1 CSTF3 NAV2 THSD7A DUSP11 ASS1 AATF ITPR2 PPFIBP2 RNF144B PADI2 MSRA MB21D2 GRHPR XKR6 CLK4 SNX13 KIF16B ARHGEF28 ATP13A3 MAP3K20 ADGRA3 SLC3A1 ABHD18 JCAD MAST4 DNAJA2 NCOR2 CLTC PKIA DDX3X MRPS31 MT-ND4 ZNF280D PICALM ATP10B CDC14B CRLS1 ATP11B DNAJC12 CNKSR3 GCN1 EGF GABBR1 KIF12 PLEKHF2 MYO5C TOP1 AUTS2 RASA2 CMSS1 MAPK10 ATAD2B ATAD1 DST COL4A3 DARS1 ZFP36L1 ZNF207 WASHC4 TDRD3 TPMT CUX1 NFATC3 COMMD7 KIF3A DHRS3 FAM13B DCUN1D3 ABCA1 WLS FGF14 GPBP1L1 EPB41L4A PRKCI DNM3 GNS ETNPPL EPB41 NRG3 ST3GAL6 VTI1A PDZD8 STAG2 EIF3E PKHD1L1 PLEKHG1 SOCS5 DOCK5
